Paper: PMC11096380 (part 1 of 6)
Gene lists read by software from the paper's tables and supplementary files (Rummagene). Names were converted to human gene symbols, whatever the organism studied; row order is not kept.

Column: 41467_2024_48195_MOESM5_ESM.xlsx-B-gene
Genes (344): ACP5, ADAM19, ADAM28, ADAMTS6, AFF3, AFTPH, AIM2, ALOX5, AMFR, ANGPTL1, ANKRD13A, AP1S3, ARHGAP24, ARID5B, ARPC3, ATOSA, ATP2A3, ATP2B1, BACH2, BANK1, BASP1, BCAS4, BCL11A, BCL2A1, BCL2L11, BICD1, BIRC3, BLK, BLNK, BTG1, BTG2, BTK, C12orf42, CAMK1D, CAPG, CCDC191, CCDC50, CCR7, CCSER1, CD19, CD22, CD24, CD37, CD40, CD55, CD70, CD72, CD74, CD79A, CD79B, CD82, CD83, CDCA7L, CDK14, CERS4, CHD7, CHD9, CHLSN, CHPT1, CIITA, CLEC17A, CLIC4, CNR2, COBLL1, COL19A1, COL4A3, COL4A4, CPNE5, CSNK1G3, CTSH, CTSZ, CXCR4, CXCR5, CXXC5, CYB561A3, CYRIA, CYSLTR1, DAAM1, DAPP1, DENND5B, DERL3, DNAJC10, DRAM2, DUS2, DUSP1, E2F5, EAF2, EBF1, EEF1B2, EHMT1, EIF1AY, EZR, FADS3, FAM3C, FAM43A, FCGR2B, FCHSD2, FCMR, FCRL1, FCRL2, FGD2, GAPT, GCNT2, GGA2, GNA12, GNB5, GNG7, GRAMD1C, GRAP, GRB2, GRK3, GRK5, GSAP, H4C3, HERPUD1, HHEX, HIF1A, HIP1R, HIPK2, HIVEP1, HLA-DMA, HLA-DMB, HLA-DOB, HLA-DPA1, HLA-DPB1, HLA-DQA1, HLA-DQB1, HLA-DRA, HLA-DRB1, HSH2D, HSP90AB1, HVCN1, ID3, IFNGR2, IFT57, IKZF3, IL7, INPP5A, INPP5D, IRF8, ITPR1, ITSN2, JCHAIN, JUN, JUND, KCNN4, KCNQ5, KDM4B, KHDRBS2, KMT2E, KYNU, LAPTM5, LAT2, LMBRD1, LRRK1, LY86, LY9, LYL1, LYN, MAP3K1, MAP4K4, MAPK8IP3, MARCHF1, MARCHF3, MARCKS, MARCKSL1, MAST4, MBD4, MEF2C, METTL8, MGAT5, MICAL3, MIS18BP1, MKNK2, MS4A1, MT-ND3, MTSS1, MYCBP2, MYO1E, MZB1, NASP, NCF1, NCF4, NCOA3, NFKB2, NIBAN3, NT5C, ODC1, ORAI2, OSBPL10, P2RX5, P2RY10, PALM2AKAP2, PARP14, PARP15, PAWR, PAX5, PDE4B, PDE7A, PDE7B, PDLIM1, PHACTR1, PIK3AP1, PIP5K1B, PKIG, PLCG2, PLEKHF2, PLEKHG1, PMAIP1, PMEPA1, PNISR, PNOC, PNPLA8, POLD4, POU2AF1, POU2F2, PPFIBP2, PPM1K, PPP1R14A, PPP1R16B, PPP3CA, PRAG1, PRDM2, PRDM4, PRKCB, PRKCE, PTMA, PTPN1, PWP1, PXK, QRSL1, RAB30, RABEP2, RALGPS2, RASGEF1B, RBM38, RCSD1, REL, RHEX, RIC3, RIPOR1, RIPOR2, RPL22, RPL22L1, RPL34, RPL37, RPL39, RPL8, RPS11, RPS21, RPS23, RPS27, RPS5, RPS8, RRAS2, RUBCN, RUBCNL, SCIMP, SEL1L3, SEMA4B, SESN3, SETBP1, SIK3, SINHCAF, SIPA1L1, SIPA1L3, SKAP2, SKIL, SLC2A1, SLC2A6, SMAP2, SMARCB1, SMC6, SMCHD1, SMIM14, SNED1, SNN, SNX2, SNX25, SNX29, SNX3, SNX8, SP100, SP110, SP140, SPIB, SPPL2B, SREBF2, SRPK2, SSPN, ST6GAL1, STAG3, STAP1, STK17A, STRBP, STX7, SWAP70, SYK, SYNGR2, SYPL1, TBC1D22A, TBC1D9, TCF4, TENT5C, TEX9, TFEB, TGFBR2, TLE1, TLE3, TLK1, TLR10, TMED8, TMEM154, TMEM156, TMEM243, TNFRSF13B, TNFRSF13C, TNS3, TPD52, TRAF3, TRAK1, TRIM38, TRIO, TSC22D3, TSPAN13, TSPAN3, UBE2E2, UQCRH, USP6NL, UVRAG, VOPP1, VPREB3, WASHC4, WDFY4, ZBTB20, ZC2HC1A, ZCCHC7, ZDHHC21, ZFAND6, ZHX2, ZNF107, ZNF532, ZNF804A, ZNF92

Column: 41467_2024_48195_MOESM5_ESM.xlsx-CD8_1-gene
Genes (369): ABHD17A, ACAP1, ACTN4, ADRB2, AKNA, ANXA2R, ANXA6, AOAH, APMAP, APOBEC3C, APOBEC3G, ARAP2, ARHGAP25, ARHGAP35, ARHGDIB, ARHGEF1, ARL4C, ARPC5L, ATF7IP, ATM, ATP2B4, ATP5IF1, ATP8A1, ATXN1, B2M, BATF, BCL11B, BICDL1, BIN2, BTG1, BTN3A1, BTN3A2, BUB3, C12orf75, C1orf21, CAMK4, CASP8, CBLB, CCDC167, CCDC88C, CCL4, CCL5, CCNDBP1, CCSER2, CD2, CD247, CD27, CD3D, CD3E, CD3G, CD44, CD48, CD52, CD69, CD7, CD81, CD84, CD8A, CD8B, CD96, CD99, CDC42SE2, CDKN1B, CEMIP2, CEP78, CFLAR, CHST12, CLDND1, CLEC2B, CLEC2D, CLIC3, CMC1, CNN2, CNOT6L, CORO1A, CRTAM, CST7, CTSC, CTSW, CXCR3, CXCR4, CXCR6, DDX24, DDX5, DDX6, DENND2D, DNAJB1, DNAJC1, DTHD1, DUSP2, E2F3, EHD1, EMB, EML4, EOMES, EPB41, ETS1, EVL, F2R, FCMR, FHIP2A, FLNA, FNBP1, FYB1, FYN, GBP5, GCC2, GCHFR, GIMAP1, GIMAP4, GIMAP5, GIMAP7, GLCCI1, GMFG, GNG2, GPR171, GPR174, GRAP2, GUK1, GYPC, GZMA, GZMH, GZMK, GZMM, HCST, HDAC1, HLA-A, HLA-B, HLA-C, HLA-E, HLA-F, HMGB2, HMGN4, HMOX2, HNRNPLL, HOPX, ICAM3, ID2, IDH2, IFT25, IKZF3, IL10RA, IL2RB, IL2RG, IL32, IQGAP2, IRF1, IRF3, ISG20, ITGA4, ITGAL, ITK, ITM2A, JAK1, JAKMIP2, KANSL1, KIF21A, KIF2A, KLF12, KLRD1, KLRG1, KLRK1, KMT2A, KMT2E, LAG3, LAT, LBH, LCK, LCP1, LEPROTL1, LIME1, LITAF, LRBA, LSP1, LY9, LYAR, LYST, MAD1L1, MATK, MBP, MCUB, MIB2, MPHOSPH8, MT-CO1, MT1F, MT1X, MT2A, MYBL1, MYL12A, MYL12B, MYO1F, MYO1G, N4BP2L2, NAA50, NAP1L4, NCK1, NCK2, NCOR1, NCOR2, NDUFA3, NDUFB10, NEK7, NELFCD, NFATC2, NHERF1, NIBAN1, NIN, NKG7, NLRC5, NUCB2, OCIAD2, OFD1, OGA, OPTN, OST4, P2RY10, P2RY8, PAM, PARP8, PATL2, PAXX, PCSK7, PDCD1, PDCD4, PFN1, PIK3R1, PILRB, PIP4K2A, PITPNC1, PLAAT4, PLEK, PLEKHF1, PPDPF, PPP1CA, PPP1R16B, PPP1R18, PPP1R2, PPP2R2B, PPP2R5C, PPP3CC, PRF1, PRKCB, PRKCH, PRKCQ, PRR5L, PSMB8, PSMB9, PSME1, PSTPIP1, PTGDR, PTP4A2, PTPN22, PTPN4, PTPRC, PYHIN1, PZP, QTMAN, RAB27A, RAB37, RAB9A, RABAC1, RABGAP1L, RAC2, RAP1B, RASAL3, RASGRP1, RASSF1, RASSF5, RBL2, RESF1, RGL4, RGS1, RHOF, RHOH, RNF125, RNF167, RNF19A, RNF213, RPL13A, RPL23A, RUNX3, S1PR4, SAMD3, SAMSN1, SARAF, SELENOW, SEMA4D, SEPTIN1, SEPTIN6, SEPTIN7, SFI1, SH2D1A, SH2D2A, SH3BGRL3, SHISA5, SIGIRR, SIK3, SIT1, SKAP1, SLA2, SLAMF6, SLAMF7, SLC2A4RG, SLC38A1, SLC75A1, SLF1, SLFN12L, SLFN5, SMCHD1, SNRPN, SRSF5, SRSF7, SS18L2, ST8SIA1, STAT4, STK10, STK17A, STK38, STK4, SUB1, SUN2, SYNE1, SYNE2, SYNRG, SYTL2, SYTL3, TAP1, TAPBP, TBC1D10C, TBCC, TC2N, TECR, TENT5C, TERF2IP, TGFBR3, TGIF1, THEMIS, TIGIT, TMA7, TMSB4X, TMX4, TNFAIP3, TNFSF14, TOX, TPRG1, TPST2, TRAF3IP3, TRAPPC1, TRAT1, TRIR, TSC22D3, TSC22D4, TSEN54, TSTD1, TUBA4A, UBB, UBL5, USP28, UTRN, VAMP2, WIPF1, WNK1, XCL2, YPEL1, YPEL3, ZAP70, ZBTB38, ZFP36L2, ZNF831

Column: 41467_2024_48195_MOESM5_ESM.xlsx-CD8_2-gene
Genes (293): AAK1, ABHD17A, ACAP1, ACTN4, ADGRG5, ADK, ADRB2, AHNAK, AKNA, AKT3, ANK3, ANKRD13D, ANXA2R, AOAH, APOBEC3G, ARAP2, ARHGAP15, ARHGAP26, ARL4C, ARPC5L, ATF7IP2, ATM, ATP2B4, ATP8A1, ATXN1, AUTS2, BACH2, BIN2, BPTF, BTG1, BTN3A1, BTN3A2, C12orf75, C1orf21, CALM1, CAMK4, CAPN2, CARD11, CASK, CASP8, CAST, CBLB, CCDC107, CCDC88C, CCL5, CCND3, CCSER2, CD2, CD226, CD247, CD300A, CD320, CD3D, CD3E, CD3G, CD44, CD52, CD7, CD8A, CD8B, CD96, CD99, CDC14A, CDC42EP3, CDC42SE2, CHD9, CHST12, CLEC2B, CLEC2D, CLIC3, CMC1, CNOT6L, CRIP1, CST7, CTSC, CTSW, CXCR3, CXCR6, DIP2A, DNAJC1, DOCK10, DSTN, DUSP2, EFHD2, EHD1, EMB, EML4, EOMES, EPB41, EPHA4, ERN1, ESYT2, ETS1, EVA1C, EVL, FAM107B, FGFBP2, FKBP11, FLNA, FXYD2, FYN, GBP5, GIMAP1, GLCCI1, GMDS, GNLY, GNPTAB, GPR65, GRAP2, GUK1, GZMA, GZMB, GZMH, GZMK, GZMM, HCST, HERPUD2, HIVEP3, HLA-B, HLA-C, HLA-E, HLA-F, HOPX, ICAM3, ID2, IFITM2, IKZF1, IL18RAP, IL2RB, IL2RG, IL32, IL7R, IQGAP2, IRF1, ITCH, JAK1, KIF2A, KLF12, KLF13, KLHDC4, KLRC1, KLRC4, KLRD1, KLRG1, KLRK1, LBH, LCK, LCP1, LIME1, LITAF, LRBA, LY6E, LYAR, MATK, MBD5, MBNL1, MBP, MCTP2, MNAT1, MT-ATP6, MT-CYB, MYBL1, MYL12A, MYO1F, NAP1L4, NCALD, NCOA7, NCR3, NELL2, NFATC3, NIBAN1, NKG7, NR3C2, NSG1, NUCB2, OPTN, ORAI1, P2RY8, PARP8, PAXX, PCNX2, PDCD4, PDE3B, PDE4D, PDE7A, PIK3R1, PIP4K2A, PITPNC1, PLAAT4, PLCB1, PPP2R2B, PPP2R5C, PRF1, PRKCB, PRKCH, PRKCQ, PRMT2, PRR5, PSMB9, PTGDR, PTPN22, PTPN4, PTPRC, PYHIN1, PZP, QTMAN, RAB27A, RABAC1, RABGAP1L, RAC2, RAP1B, RASAL3, RASGRF2, RASGRP1, RASSF1, RIPOR2, RNF125, RNF167, RORA, RPL36AL, RPS10, RPS26, RPS3, RPS4Y1, RRAS2, RUNX2, RUNX3, S100A4, S1PR4, SAMD3, SCML4, SELL, SEMA4D, SEPTIN7, SERPINB9, SH2D2A, SH3BGRL3, SIGIRR, SIK3, SKAP1, SLA2, SLC38A1, SLC75A1, SLFN12L, SMYD3, SP140, SPOCK2, SPSB3, SRPK2, SSBP3, SSR2, SSR4, ST6GAL1, STAT4, STK17A, STK38, SUN2, SYNE1, SYNE2, SYNRG, SYTL2, SYTL3, TAFA1, TBC1D10C, TBX21, TC2N, TGFB1, TGFBR3, THEMIS, TMEM181, TNFAIP3, TNFSF14, TNIK, TNRC6C, TOB1, TPRG1, TPST2, TRABD, TSEN54, TSPAN32, TTC16, UBR2, UTRN, VAV3, VWA8, WWOX, XBP1, XCL1, XCL2, YPEL1, YWHAQ, ZAP70, ZFP36L2

Column: 41467_2024_48195_MOESM5_ESM.xlsx-NK-f
Genes (731): ABCA2, ABCB1, ABCF1, ABHD15, ABHD17A, ABHD2, ABLIM1, ACAA2, ACAP1, ACIN1, ACTN4, ACYP2, ADAM8, ADCY7, ADD1, ADGRE5, ADGRG1, ADGRG5, ADRB2, AEBP2, AFF3, AGPAT4, AGTPBP1, AK9, AKAP17A, AKNA, AKT3, ANKRD11, ANKRD27, ANTKMT, AOAH, AP2A1, APBA2, APMAP, APOBEC3G, ARAP2, ARB2A, ARGLU1, ARHGAP26, ARHGAP9, ARHGEF1, ARHGEF9, ARID4B, ARID5A, ARL14EP, ARL4C, ARPC5L, ASL, ATM, ATOSA, ATP10A, ATP10D, ATP11B, ATP5IF1, ATP8A1, ATP8B4, ATXN7L3B, AUTS2, B3GNT2, B4GALT1, BACH2, BANF1, BAZ2B, BCAS3, BDP1, BEX2, BEX4, BIN2, BIRC6, BPTF, BRD10, BRD2, BST2, BTG1, BTN3A1, BTN3A2, C11orf21, C1D, C1orf162, C1orf21, CALCOCO1, CALCOCO2, CAMK2D, CAPG, CAPN12, CARD11, CARHSP1, CASK, CASP3, CBLB, CBR4, CCDC12, CCDC69, CCDC88C, CCL4, CCL5, CCM2, CCND3, CCR1, CD160, CD164, CD2, CD244, CD247, CD300A, CD38, CD44, CD53, CD63, CD7, CD96, CDC16, CDC40, CDHR1, CDK13, CDK17, CDK9, CDKN2D, CEBPD, CENPC, CEP78, CERS4, CFLAR, CHD2, CHD6, CHD9, CHIC2, CHPT1, CHST12, CIRBP, CLASP1, CLDND1, CLEC2B, CLIC1, CLIC3, CLIP4, CLK4, CLNK, CLSTN3, CMC1, CMTR2, CNOT6L, CNR2, COA1, COMMD10, COMMD7, CORO1A, CPLANE1, CPNE1, CRACR2A, CREBZF, CRTAM, CSNK1G3, CST7, CTBP2, CTNNBIP1, CTR9, CTSC, CTSD, CTSW, CXCR3, CXXC5, CYRIA, CYRIB, CYSLTR1, CYTH3, DDIT4, DDX17, DDX46, DDX6, DENND1B, DENND2D, DENND4C, DGKD, DGKZ, DHX36, DIP2A, DNAJB14, DNAJC1, DNM2, DNMT1, DOCK10, DOK2, DRAP1, DTNBP1, DYRK2, DZIP3, EFHD2, EHMT1, EIF3G, ELF2, ELOVL6, EOMES, EPB41, EPHA4, ERBIN, ERGIC1, ERMP1, ESYT2, ETS1, EVA1B, EVA1C, EVL, EXOC4, EXT1, FAM111A, FAM117A, FAM43A, FASLG, FBXW11, FCER1G, FCRL6, FGD3, FGR, FHL3, FLI1, FLOT1, FOXJ3, FOXN3, FUS, FUT7, FUT8, FXYD7, FYN, G6PD, GAB1, GABARAPL1, GALNT1, GALNT11, GAS7, GATA3, GATAD1, GATAD2A, GFOD1, GIMAP6, GK5, GLCCI1, GLIPR2, GMCL1, GMDS, GNLY, GNPTAB, GOLGA2, GOLGA8A, GOLIM4, GOPC, GPR174, GPR65, GPR68, GPR82, GRK6, GSAP, GSTP1, GZMA, GZMB, GZMH, GZMK, GZMM, H1-4, H3-3B, H4C3, HAGHL, HCST, HEG1, HELZ, HENMT1, HERC2, HIBCH, HIP1, HLA-A, HLA-B, HLA-C, HLA-F, HMGN3, HNRNPA2B1, HOPX, HP1BP3, HSCB, HSH2D, HUWE1, HVCN1, ICAM3, ID2, IFI16, IFITM1, IFITM2, IFITM3, IGF1R, IGFBP4, IGFBP7, IKZF2, IL12RB2, IL16, IL18R1, IL18RAP, IL2RB, IL2RG, ILK, INPP4A, INPP5D, IQGAP1, IQGAP2, IRAG2, IRF1, ITCH, ITGAL, ITGAM, ITGAX, ITGB2, ITM2C, JADE1, JAK1, JAKMIP2, JARID2, JAZF1, KANSL1, KANSL1L, KAT6B, KCNQ5, KDM5A, KDM5B, KIFAP3, KLF13, KLHDC4, KLRB1, KLRC1, KLRC2, KLRC3, KLRC4, KLRD1, KLRF1, KLRK1, KPNA4, KRT81, L3MBTL4, LASP1, LAT2, LCP1, LCP2, LDB2, LIMD2, LLGL2, LMO4, LNPEP, LPCAT1, LPGAT1, LPP, LRBA, LRCH1, LSM2, LSP1, LUC7L3, LY6E, LYN, LYST, MACF1, MAGED1, MAML2, MAML3, MAP2K2, MAP3K8, MAP4K5, MAPK1, MAPRE2, MATK, MBD5, MBNL1, MBP, MCPH1, MCTP2, MIA2, MIB2, MIDN, MIS18BP1, MNAT1, MPG, MPST, MRPS6, MSN, MT-ATP8, MTG1, MYBL1, MYO1F, N4BP2L2, NAA16, NAALADL1, NAP1L4, NARF, NCALD, NCAM1, NCOA1, NCOA2, NCOR1, NCR1, NCR3, NDUFS8, NFATC2, NFATC2IP, NFATC3, NHERF1, NHLRC3, NKG7, NLRC3, NME3, NMT2, NOL4L, NOTCH1, NPRL2, NR3C1, NSUN6, NT5C, NT5C2, NUCB2, NUCLEOLIN, NUP210, OFD1, OGA, OGT, OPTN, ORAI2, OSBPL5, OSTF1, PAM, PARP8, PAWR, PAXX, PCM1, PCMTD1, PCNX4, PDCD4, PDGFD, PEX2, PFN1, PGGHG, PHYKPL, PIBF1, PIK3AP1, PIK3CD, PIK3R1, PILRB, PIP4K2A, PITPNC1, PJA2, PLA2G6, PLAAT4, PLAC8, PLCB1, PLCG2, PLCL2, PLEK, PLEKHF1, PNISR, PNN, POLR2L, PPIL2, PPIP5K2, PPP1R12A, PPP1R16B, PPP1R9A, PPP2R2B, PPP2R5A, PPP3CA, PPP3CC, PRDX5, PRELID1, PREX1, PRF1, PRKACB, PRKCB, PRKCH, PRMT2, PRPF6, PRRC2B, PRRC2C, PSD4, PSMB8, PSTPIP1, PTBP2, PTGDR, PTPN12, PTPN2, PTPN22, PTPN4, PTPN7, PTPRA, PTPRC, PUM2, PWWP3A, PYHIN1, PYROXD2, RAB11FIP1, RAB27A, RAB27B, RAB29, RAB37, RAB8B, RABGAP1L, RAC2, RALGPS2, RAP1B, RAP1GDS1, RASA1, RASA2, RASAL3, RASSF1, RASSF5, RBBP6, RBM39, RBMS1, RCSD1, RFTN1, RGS3, RHOC, RICTOR, RIN3, RIPOR2, RNF115, RNF125, RNF213, RPAP2, RPE, RPL22L1, RRAS2, RSBN1L, RSRP1, RUNX2, RUNX3, RYK, S100PBP, SACM1L, SAMD3, SAMD9, SAMD9L, SASH3, SATB1, SCLT1, SCML4, SDR39U1, SEC11A, SEC22B, SELL, SEPTIN1, SEPTIN11, SEPTIN6, SEPTIN7, SERBP1, SESN1, SET, SETD2, SETX, SF3B1, SFMBT2, SGSM3, SH2D1A, SH2D1B, SH2D3C, SH3BP1, SHFL, SIDT1, SIK3, SIPA1, SKAP1, SKAP2, SLA2, SLAMF7, SLC15A4, SLC20A1, SLC25A36, SLC25A45, SLC38A1, SLC38A2, SLC39A10, SLC44A1, SLC4A4, SLC5A3, SLFN13, SLFN5, SLTM, SMAD5, SMARCA2, SMARCE1, SMC5, SMURF2, SMYD3, SNRK, SNTB1, SNTB2, SP100, SPECC1, SPIDR, SPINK2, SPN, SPTBN1, SPTSSB, SQSTM1, SRGAP3, SRGN, SRPK2, SRRM2, SRSF11, SRSF5, SRSF9, SSBP2, SSR4, STAG2, STARD3NL, STARD9, STAT4, STAU2, STIM1, STK10, STK17A, STK26, STK38, STK39, STOM, STRBP, STT3B, STYK1, SUGP2, SUN2, SYK, SYNE1, SYNRG, SYTL1, SYTL2, SYTL3, TADA3, TAF15, TAF7, TAOK3, TAPBP, TARS3, TBC1D10C, TBC1D31, TBX21, TC2N, TCIRG1, TEC, TES, TEX30, TFDP2, TGFB1, TGFBR1, TGFBR3, TLE1, TLN1, TMC8, TMIGD2, TNFRSF18, TNFSF14, TNIK, TNRC6B, TNRC6C, TOX, TPP2, TPST2, TRAF3IP3, TRAF5, TRANK1, TRAPPC10, TRAPPC2, TRERF1, TRIM56, TSC22D1, TSEN54, TSNAX, TSPAN2, TSPAN32, TSPAN5, TSTD1, TTC14, TTC38, TTC39B, TTN, TUT4, TXK, TYROBP, U2SURP, UBB, UBE3A, UPF2, UPF3A, USP20, USP28, USP33, USP34, USP47, UST, UTRN, VAV3, WDPCP, WDR37, WDR83OS, WHAMM, WIPF1, XBP1, XCL1, XCL2, XRCC5, XRN1, XYLT1, YPEL1, YPEL3, YTHDC1, ZAP70, ZBP1, ZBTB16, ZCCHC7, ZDHHC20, ZDHHC21, ZEB1, ZMAT4, ZMYND8, ZNF207, ZNF22, ZNF276, ZNF302, ZNF322, ZNF326, ZNF600, ZNF609, ZNF718, ZNF800, ZNF827, ZNF83, ZNF836, ZNF91, ZNF92, ZRANB2, ZSCAN18

Column: 41467_2024_48195_MOESM5_ESM.xlsx-CD4_1-gene
Genes (173): ABRACL, AQP3, ARHGAP15, BCL2, BTF3, C12orf57, CCR7, CD27, CD3D, CD3E, CD3G, CD40LG, CD48, CD52, CD69, CFAP36, CISH, CORO1B, COX7C, CRIP1, DDIT4, DPP4, EEF1A1, EEF1B2, EEF1D, EEF1G, EEF2, EIF3E, EIF3F, EIF3H, FAU, FKBP11, FLT3LG, FXYD5, GIMAP1, GIMAP5, GIMAP7, HINT1, HNRNPA1, HSPA8, ID3, IER2, IFITM1, IL32, IL7R, INPP4B, ISG20, KLRB1, LCK, LDHB, LDLRAP1, LEF1, LIME1, LTB, MAL, MYC, NACA, NCOR2, NOP53, NOSIP, NPM1, NSG1, OCIAD2, OXNAD1, PIM1, PLP2, PLSCR3, PPA1, PRDX2, PRKCA, PTGER2, RACK1, RCAN3, RORA, RPL10, RPL10A, RPL11, RPL12, RPL13, RPL13A, RPL14, RPL15, RPL17, RPL18, RPL18A, RPL19, RPL21, RPL22, RPL23A, RPL24, RPL26, RPL27, RPL27A, RPL28, RPL29, RPL3, RPL30, RPL31, RPL32, RPL34, RPL35, RPL35A, RPL36, RPL36A, RPL36AL, RPL37, RPL38, RPL39, RPL4, RPL41, RPL5, RPL6, RPL7, RPL7A, RPL8, RPL9, RPLP0, RPLP1, RPLP2, RPS10, RPS12, RPS13, RPS14, RPS15, RPS15A, RPS16, RPS17, RPS18, RPS19, RPS2, RPS20, RPS21, RPS23, RPS25, RPS26, RPS27, RPS27A, RPS28, RPS29, RPS3, RPS3A, RPS4X, RPS4Y1, RPS5, RPS6, RPS7, RPS8, RPS9, RPSA, RSL1D1, SELL, SH3YL1, SIT1, SMDT1, SNRPD2, SOCS1, SOCS2, SPOCK2, SSR2, TCF7, TESPA1, TLE5, TMEM123, TNFRSF25, TNFRSF4, TOMM7, TPT1, TRABD2A, TRADD, TRAT1, UBA52, UPP1, UXT

Column: 41467_2024_48195_MOESM5_ESM.xlsx-CD4_2-gene
Genes (231): AAK1, ABLIM1, ACAP1, ADAM19, ADD3, AKT3, ANK3, ANKRD12, ANXA1, ANXA6, AQP3, ARHGAP15, ARHGEF3, ARID5B, ATF7IP2, BACH2, BCL11B, BCL2, BIRC3, BTG1, C12orf57, CALM1, CAMK4, CARD11, CASK, CASP8, CCDC88C, CCM2, CCND3, CCSER2, CD2, CD226, CD247, CD27, CD28, CD3D, CD3E, CD3G, CD40LG, CD44, CD47, CD52, CD6, CD69, CD96, CDC14A, CDC42EP3, CDC42SE2, CDKN1B, CEP85L, CLEC2D, CORO1B, CRIP1, CXCR3, CYFIP2, CYLD, CYTIP, DDIT4, DGKA, DOCK10, DOCK9, DPP4, DUSP16, EEIG1, EMB, EML4, EPB41, EPC1, ERN1, ETS1, EVL, FAM107B, FCMR, FGD3, FLT3LG, FNBP1, FOXO1, FOXP1, FUT8, FYB1, GBP5, GIMAP1, GIMAP4, GIMAP5, GIMAP7, GMFG, GRAP2, GSTK1, H1-3, HELB, HIVEP2, HLA-A, HLA-E, ICAM3, ICOS, ID3, IFITM1, IKZF1, IL2RG, IL32, IL7R, INPP4B, IQGAP2, ISG20, ITGA4, ITGB1, ITK, ITM2A, KIF2A, KLF12, KLRB1, LAT, LBH, LCK, LDHB, LDLRAP1, LEF1, LEPROTL1, LIME1, LRBA, LTB, MAL, MAML2, MBNL1, MCUB, MDFIC, MGAT5, MLLT3, MT-CYB, MYBL1, MYH9, MYL12A, MZT2A, NCALD, NCK2, NCOR2, NMT2, NOSIP, NR3C2, NSD3, OCIAD2, ODF2L, OPTN, OXNAD1, P2RY8, PACS1, PAG1, PARP8, PATJ, PBXIP1, PCED1B, PCNX1, PDE3B, PDE7A, PHTF2, PIK3IP1, PIM1, PITPNC1, PLCB1, PLP2, PPDPF, PPP1R2, PPP3CC, PRDX2, PRKCA, PRKCH, PRKCQ, PSIP1, PTGER2, PTPN4, RAC2, RAPGEF6, RASA3, RASGRF2, RASGRP1, RBL2, RCAN3, RESF1, RGCC, RHOH, RIPOR2, RORA, S1PR4, SARAF, SCML4, SEPTIN1, SEPTIN6, SEPTIN9, SERINC5, SH3BP5, SIT1, SKAP1, SLAMF1, SLC38A1, SLCO3A1, SLFN12L, SLFN5, SMCHD1, SMYD3, SOD1, SPOCK2, SPTAN1, SRSF5, STAT4, STAT5B, STK17B, STK4, SYNE2, SYTL1, TBC1D10C, TC2N, TCF7, TESPA1, THEM4, THEMIS, TLE5, TMEM131L, TNFAIP8, TNFRSF25, TNIK, TRADD, TRAF3IP3, TRAT1, TSTD1, TTC39C, TUBA4A, TXNIP, UBXN11, ZBTB20, ZC3HAV1, ZEB1

Column: 41467_2024_48195_MOESM5_ESM.xlsx-CD4_3-gene
Genes (229): AAK1, ABLIM1, AHNAK, AKAP13, AKAP9, AKT3, ANK3, ANKRD11, ANKRD12, ANKRD28, ANKRD36, ANKRD36C, ANKRD44, ARAP2, ARGLU1, ARHGAP35, ARHGAP4, ARHGAP45, ASH1L, ATF7IP, ATM, ATOSA, ATP2B4, ATP8A1, ATP8B2, ATRX, ATXN1, BCL11B, BICDL1, BIRC3, BLTP1, BRD2, C1orf56, CAMK4, CASK, CASP8, CBLB, CCDC88C, CCSER2, CD2, CD226, CD44, CD96, CDK13, CELF2, CHD2, CHD3, CLEC2D, CNOT6L, CYFIP2, DDX17, DDX39B, DDX5, DDX6, DGKA, DGKH, DOCK9, DPYSL2, DYRK2, EMB, EML4, EPB41, ETS1, FAM133B, FGD3, FLNA, FNBP1, FOXP1, FUS, FYB1, FYN, GBP5, GCC2, GOLGA4, GOLGA8A, GOLGA8B, GPR174, GPS2, GTF2I, HELB, HIVEP2, HLA-A, HNRNPA2B1, HNRNPDL, HNRNPH1, HNRNPR, HNRNPU, HSP90B1, ICOS, IKZF1, IKZF3, IL7R, INPP4B, IQGAP2, ITGA4, ITGA6, ITGAL, ITK, KANSL1, KAT6A, KAT6B, KIF21A, KIF5B, KLF12, KLRK1, KMT2A, L3MBTL3, LNPEP, LRBA, LUC7L3, MACF1, MBNL1, MCL1, MSI2, MT-ATP6, MT-CO1, MT-CO2, MT-CO3, MT-CYB, MT-ND1, MT-ND2, MT-ND3, MT-ND4, MT-ND4L, MT-ND5, MT-ND6, MYBL1, MYCBP2, MYH9, N4BP2L2, NKTR, NLRC3, OGA, OGT, OXNAD1, P2RY8, PAG1, PAM, PAPOLA, PARP8, PATJ, PBXIP1, PCM1, PCNX1, PCSK7, PDE3B, PDE7A, PHF20L1, PHF3, PIK3R1, PNISR, POLR2J3, PPP1R16B, PPP2R2B, PPP2R5C, PRKCH, PRKCQ, PRRC2C, PTPN4, PTPRC, PYHIN1, RABGAP1L, RASGRF2, RASGRP1, RBL2, RBM33, RBMX, RESF1, RIPOR2, RNF19A, RNF213, RORA, RSRC2, RSRP1, SAMD3, SEMA4D, SENP7, SFI1, SKAP1, SLAMF6, SLC16A7, SLC38A1, SLFN12L, SLFN5, SMARCE1, SMCHD1, SMG1, SPOCK2, SPTBN1, SRRM1, SRSF6, ST8SIA1, STAT4, STK38, STK39, STK4, SYNE1, SYNE2, SYTL2, TAF1D, TC2N, TGFBR3, THEMIS, TIGIT, TMEM259, TNIK, TNRC6B, TNRC6C, TOX, TRAF3IP3, TRAF5, TRIM73, TTC14, TULP4, TUT4, TXNIP, UBXN4, UTRN, VMP1, WIPF1, WSB1, XRN1, ZBTB20, ZC3HAV1, ZEB1, ZNF292, ZNF407, ZNF737, ZNF831

Column: 41467_2024_48195_MOESM5_ESM.xlsx-prolif-gene
Genes (1039): AAMDC, ABI3, ACAA2, ACADVL, ACAT2, ACLY, ACTB, ACTG1, ADAM28, ADAP2, ADI1, ADISSP, AFF3, AIF1, AIG1, AK2, AKIP1, AKR1A1, AKR1B1, AKR7A2, ALDH2, ALDH7A1, ALOX5, ALOX5AP, ALYREF, ANAPC11, ANAPC15, ANLN, ANP32A, ANP32B, ANP32E, ANXA2, ANXA5, AP1B1, AP1S2, AP2A1, AP2S1, APLP2, APOC1, APOE, ARF3, ARHGAP11A, ARHGAP18, ARHGAP22, ARHGDIA, ARL2, ARL3, ARL5A, ARL6IP1, ARPC1A, ARPC1B, ARPC2, ARPC3, ARPC4, ARPC5, ARRB2, ASF1B, ASPM, ASRGL1, ATAD2, ATG3, ATOX1, ATP1B3, ATP5F1B, ATP5F1C, ATP5F1E, ATP5MC2, ATP5MC3, ATP5ME, ATP5MF, ATP5PD, ATP5PF, ATP6V0B, ATP6V0D1, ATP6V1B2, AURKA, AURKB, AXL, BACC1, BAG1, BANF1, BARD1, BASP1, BATF3, BCKDK, BCL2L12, BHLHE41, BID, BIRC5, BLNK, BLOC1S1, BLOC1S6, BLVRB, BMP2K, BRCA1, BRCA2, BRI3, BRI3BP, BRK1, BTG3, BTK, BUB1, BUB1B, BUD31, C11orf24, C1QA, C1QB, C1QC, C1orf122, C1orf162, C1orf54, C21orf58, C3, C3AR1, C9orf40, CACNA2D3, CALHM6, CALM2, CALM3, CAMK1, CAMTA1, CAPG, CAPZA2, CAPZB, CARHSP1, CAT, CBR3, CBX1, CBX3, CBX5, CCDC124, CCDC34, CCDC50, CCDC88A, CCNA2, CCNB1, CCNB2, CCND1, CCNE2, CCNF, CCR1, CCT2, CCT5, CD14, CD163, CD1C, CD302, CD33, CD63, CD68, CD74, CD86, CDC20, CDC6, CDCA2, CDCA3, CDCA5, CDCA8, CDK1, CDK2AP1, CDK2AP2, CDK4, CDKN2C, CDKN3, CDT1, CEBPA, CEBPB, CEBPG, CENPA, CENPE, CENPF, CENPH, CENPK, CENPM, CENPN, CENPP, CENPS, CENPU, CENPW, CENPX, CEP15, CEP55, CFL1, CHCHD2, CHEK1, CHMP4B, CHP1, CIAO2A, CIP2A, CISD2, CIT, CKAP2, CKAP2L, CKAP5, CKS1B, CKS2, CLEC7A, CLIC1, CLSPN, CLTA, CMC2, CNP, CNPY3, COA3, COMMD4, COMMD8, COMMD9, COPE, COPRS, COPS3, COQ2, CORO1C, COTL1, COX17, COX20, COX5A, COX5B, COX6A1, COX6B1, COX6C, COX7B, COX8A, COXFA4, CPPED1, CRAT, CREG1, CSF1R, CST3, CSTA, CSTB, CTBP2, CTNNA1, CTNNBIP1, CTNND1, CTPS1, CTSB, CTSH, CTSS, CTSZ, CTTNBP2NL, CUEDC2, CX3CR1, CYB5B, CYB5R3, CYBB, CYC1, CYCS, CYFIP1, CYREN, DAB2, DAP, DAZAP1, DBI, DBNDD2, DBNL, DCK, DCPH1, DCTN3, DCTPP1, DDAH2, DDT, DDX39A, DEF8, DEK, DENND5A, DEPDC1, DEPDC1B, DEPTOR, DERA, DHFR, DHRS3, DHRS4, DHRS4L2, DIAPH3, DLGAP5, DNAJB11, DNAJC15, DNAJC8, DNAJC9, DNMT1, DNTTIP1, DOCK5, DPYSL2, DRAM1, DSCC1, DTL, DTYMK, DUSP23, DUT, DYNC2I2, DYNLL1, E2F1, E2F7, EAF2, EBNA1BP2, ECHS1, ECT2, EFCAB11, EFHD2, EIF4A1, EIF4A3, EIF4EBP1, EIF5A, EIF6, ELOB, ELOC, EMC9, ENHO, ENO1, ENSA, ENTPD1, ENY2, EPB41L2, EPB41L3, EPS8, ERCC1, ERH, ESCO2, ETFB, ETHE1, ETS2, ETV5, EVI5, EXOSC8, EZH2, F13A1, FABP5, FADS1, FADS2, FAM111A, FAM111B, FANCA, FANCI, FAR1, FBP1, FBXO5, FCER1A, FCER1G, FCGBP, FCGR1A, FCGR2B, FDFT1, FDPS, FEN1, FES, FGD2, FGL2, FH, FIBP, FKBP1A, FKBP3, FLOT1, FOLR2, FOXM1, FRMD4B, FSCN1, FTH1, FTL, FUCA2, FUOM, GABARAP, GALK1, GAPDH, GAPT, GAS6, GAS7, GATM, GCA, GCSH, GDI2, GET3, GFUS, GGCT, GGH, GINS1, GINS2, GLA, GLRX5, GLUL, GMNN, GNAI2, GNAS, GNB2, GNB4, GNG10, GNG5, GPAT3, GPN1, GPN3, GPR34, GPSM2, GPX4, GRB2, GRHPR, GRN, GSN, GSS, GSTO1, GSTP1, GSTZ1, GTF2A2, GTF2H5, GTF3C6, GTSE1, GUSB, H1-0, H1-2, H1-5, H2AC11, H2AC14, H2AC16, H2AJ, H2AX, H2AZ1, H2AZ2, H2BC9, H3-3A, H3C2, H3C4, H4C3, HADH, HAMP, HAUS1, HAUS4, HAVCR2, HCFC1R1, HCK, HDAC9, HDGF, HEBP1, HELLS, HHEX, HIGD1A, HINT2, HIRIP3, HJURP, HLA-DMA, HLA-DMB, HLA-DPA1, HLA-DPB1, HLA-DQA1, HLA-DQB1, HLA-DRA, HLA-DRB1, HLA-DRB5, HMG20B, HMGB1, HMGB2, HMGB3, HMGN1, HMGN2, HMGN3, HMMR, HMOX1, HNMT, HNRNPA1, HNRNPA2B1, HNRNPAB, HOMER3, HPF1, HPGDS, HPRT1, HSBP1, HSD17B10, HSP90AA1, HSPB1, HSPD1, HYI, IDH2, IDI1, IFI27L2, IFI30, IFITM3, IFNGR2, IGFBP7, IGSF6, IL13RA1, IL18, ILF2, ILK, IMPA2, IMPDH2, INCENP, ING2, IRAK1, ISOC2, ITGAM, ITGB1BP1, ITPRIPL2, JPT1, KCNMB1, KCTD12, KIAA0930, KIF11, KIF14, KIF15, KIF18A, KIF20B, KIF22, KIF23, KIF2C, KIF4A, KIFC1, KNL1, KNSTRN, KNTC1, KPNA2, KYNU, LACTB, LAIR1, LAMTOR2, LAMTOR5, LAP3, LAT2, LDHA, LGALS1, LGALS9, LIG1, LILRB4, LMNA, LMNB1, LMNB2, LMO2, LPCAT2, LRMDA, LRRC25, LRRC59, LRRK1, LSM2, LSM3, LSM4, LSM5, LST1, LTA4H, LY86, LYL1, LYN, LYPLA1, LYZ, MACROH2A1, MAD2L1, MAD2L2, MAFB, MAGEF1, MAP3K13, MAPKAPK3, MAPRE1, MARCHF1, MARCKS, MARCO, MAZ, MBD2, MBD3, MCM3, MCM4, MCM5, MCM6, MCM7, MCUR1, MDH1, MEA1, MEF2A, MEF2C, MEIKIN, MELK, METRNL, MGME1, MGST2, MICOS10, MIS18BP1, MKI67, MLEC, MMAB, MND1, MNDA, MOB1A, MPC1, MPC2, MPDU1, MPP1, MPST, MRE11, MRPL11, MRPL12, MRPL13, MRPL18, MRPL23, MRPL27, MRPL28, MRPL37, MRPL51, MRPL52, MRPS11, MRPS15, MRPS16, MS4A4A, MS4A6A, MS4A7, MSRB2, MTCH2, MTHFD1, MTHFD2, MVD, MXD3, MYBL2, MYCBP, MYL6, MYOF, MZT1, MZT2B, NAA20, NABP2, NAGA, NAGK, NANS, NASP, NCAPD2, NCAPD3, NCAPG, NCAPG2, NCF4, NDC80, NDUFA2, NDUFAF3, NDUFB1, NDUFB2, NDUFB3, NDUFB7, NDUFS6, NDUFS8, NELFE, NENF, NHP2, NINJ1, NIPSNAP3A, NME1, NME2, NME4, NOPCHAP1, NPC2, NRGN, NRM, NSD2, NT5DC2, NTAN1, NUBP1, NUCKS1, NUDC, NUDT1, NUDT16, NUDT3, NUF2, NUSAP1, NUTF2, OAZ1, OGFRL1, OLR1, ORC6, OSBPL11, PAICS, PAK1, PALLD, PARK7, PARP1, PARP2, PARPBP, PARVB, PARVG, PBX3, PCBD1, PCLAF, PCNA, PDLIM7, PDXK, PEA15, PFDN2, PFN1, PGAM1, PGD, PGK1, PGLS, PGM2, PGP, PHF19, PHF5A, PHPT1, PIMREG, PIN1, PIN4, PITHD1, PKIB, PKM, PKMYT1, PLAGL1, PLB1, PLBD1, PLD4, PLEK, PLEK2, PLEKHB2, PLGRKT, PLIN3, PLK1, PLSCR1, PLXDC2, PMF1, PMM1, PMVK, POC1A, POLD2, POLE3, POLQ, POLR2E, POLR2G, POLR2K, POLR2L, POMP, POP4, POP7, PPIA, PPIF, PPIH, PPP1R14B, PPT1, PRADC1, PRC1, PRDX1, PRDX3, PRDX4, PRDX5, PRDX6, PRKACA, PRKAR2B, PRPS2, PRR11, PRXL2A, PSAP, PSENEN, PSMA4, PSMA6, PSMA7, PSMB2, PSMB3, PSMB5, PSMB6, PSMC3, PSMC4, PSMD1, PSMD14, PSMD8, PSME2, PSMG1, PSMG2, PTBP1, PTMA, PTMS, PTPA, PTPMT1, PTRHD1, PTTG1, PTTG1IP, PXMP2, PYCARD, QKI, RAB11B, RAB13, RAB31, RAB32, RAB34, RAB5C, RAB5IF, RAB8A, RABL6, RAC1, RACGAP1, RAD21, RAD51, RAD51AP1, RALB, RALY, RAN, RANBP1, RANGAP1, RAP2A, RASSF4, RB1, RBBP7, RBM42, RBM47, RBPJ, RBX1, RCC1, RCC2, RDX, RFC2, RFC3, RFC5, RGS10, RHEB, RHNO1, RHOA, RHOB, RHOC, RHOG, RIN2, RIN3, RMI2, RNASE1, RNASE2, RNASE6, RNF130, RNF181, RNH1, RNPEP, ROGDI, ROMO1, RPA3, RPL26L1, RPL39L, RPLP0, RPP30, RRAS, RRM1, RRM2, RTF2, S100A10, S100A11, S100A4, S100A6, S100A8, S100A9, S100B, SAC3D1, SAE1, SAMD1, SAP30, SAT1, SCCPDH, SCD, SCIMP, SCIN, SCLT1, SCOC, SDCBP, SDHC, SEC11A, SEM1, SEPTIN11, SEPTIN2, SERF2, SERPINA1, SERPINB6, SERPINB8, SERPINF1, SFT2D2, SGO1, SGO2, SH2B3, SH3BGRL, SHCBP1, SHTN1, SIGLEC9, SKA2, SKA3, SKAP2, SKIC8, SLC15A3, SLC1A4, SLC25A39, SLC25A5, SLC43A2, SLC43A3, SLC7A7, SLC8A1, SLIRP, SMARCB1, SMC1A, SMC2, SMC4, SMIM15, SMIM19, SMS, SNCA, SNF8, SNRNP25, SNRPB, SNRPC, SNRPD1, SNRPD3, SNRPE, SNRPF, SNRPG, SNX10, SNX2, SNX3, SNX4, SNX7, SPAG5, SPATS2L, SPC24, SPC25, SPDL1, SPECC1, SPG21, SPI1, SPINT2, SPP1, SPRED1, SPTSSA, SRA1, SRGAP2, SRSF3, SRSF9, STAB1, STAC3, STIL, STK38L, STMN1, STMP1, STX7, SUMO2, SUMO3, SVBP, SWAP70, SYK, SZRD1, TACC3, TAGLN2, TALDO1, TAX1BP3, TBXAS1, TCEAL3, TCEAL4, TCEAL9, TCF19, TEDC1, TEX30, TFDP1, TGFBI, THOC6, THOC7, TIGAR, TIMM10, TIMM8B, TIMP2, TK1, TKT, TLN1, TMEM106C, TMEM141, TMEM14C, TMEM160, TMEM167A, TMEM183A, TMEM97, TMPO, TMSB10, TMSB4X, TNNI2, TOMM40, TOP2A, TPGS2, TPI1, TPM3, TPM4, TPMT, TPRKB, TPX2, TRAPPC2L, TREM2, TRIM28, TRIOBP, TROAP, TSPAN33, TSPO, TTC7A, TTF2, TTK, TUBA1A, TUBA1B, TUBA1C, TUBB, TUBB2A, TUBB4B, TUBB6, TUBG1, TXN2, TXNDC17, TXNL4A, TYMP, TYMS, TYROBP, UBAC1, UBB, UBE2A, UBE2C, UBE2E2, UBE2F, UBE2S, UBE2T, UBL5, UCHL3, UHRF1, UQCC2, UQCR10, UQCRH, UQCRQ, USF2, USP1, VAMP3, VAMP8, VBP1, VCF2, VDAC1, VDAC3, VIM, VKORC1, VMA21, VPS29, VRK1, VSIG4, WARS1, WASHC3, WDR76, YBX1, YBX3, YEATS4, YIF1B, YWHAE, YWHAH, ZCRB1, ZDHHC12, ZEB2, ZFHX3, ZNF385A, ZNF672, ZWILCH, ZWINT, ZYX
